Paper: PMC11764256
Gene lists read by software from the paper's tables and supplementary files (Rummagene). Names were converted to human gene symbols, whatever the organism studied; row order is not kept.

Column: cancers-17-00219.nxml-Table_1-Gene_Name
Genes (14): RPS6KB1 UPF3A MKNK2 BCL2L1 ITGA6 VEGFA CCND1 GPR137 CD44 RAC1 MTOR IL6R CEACAM1 PKM
